Paper: PMC11203709
Gene lists read by software from the paper's tables and supplementary files (Rummagene). Names were converted to human gene symbols, whatever the organism studied; row order is not kept.

Column: ijms-25-06730.nxml-Table_1-PAX_Genes
Genes (9): PAX1, PAX2, PAX3, PAX4, PAX5, PAX6, PAX7, PAX8, PAX9
